Paper: PMC6326384
Gene lists read by software from the paper's tables and supplementary files (Rummagene). Names were converted to human gene symbols, whatever the organism studied; row order is not kept.

Column: v1.xml-Table_2-Gene_symbol
Genes (131): ADCYAP1, ADORA1, ADORA2B, ADORA3, AQP1, AQP11, AQP7, ASIC1, ASIC2, BEX3, CALB1, CALB2, CALCA, CALM1, CALM3, CARTPT, CASQ1, CASQ2, CHGA, CHGB, CNR1, CNR2, FPR1, FPR3, GFRA1, GFRA2, GFRA3, GRIA2, GRIA3, GRIA4, GRIK1, GRIK2, GRIK3, GRIK5, GRIN1, GRINA, HCN1, HCN2, HCN3, HPCAL1, HTR1B, HTR1D, HTR3A, HTR5A, HTR7, JAK1, KCNIP1, KCNIP3, KCNIP4, KIT, LPAR3, NCALD, NCS1, NGFR, NMB, NPPC, NPY1R, NTRK1, NTRK2, NTRK3, OPRD1, OPRK1, OPRL1, OPRM1, P2RX3, P2RX4, P2RX6, P2RX7, P2RY1, P2RY12, P2RY13, P2RY14, P2RY2, P2RY6, PCSK1N, PIEZO1, PIEZO2, PTGER2, PTGER3, PTGER4, PVALB, RCAN1, RCAN2, RCAN3, RET, S1PR1, SCG2, SCG3, SCG5, SCN10A, SCN11A, SCN1A, SCN1B, SCN2A, SCN2B, SCN3B, SCN4B, SCN5A, SCN7A, SCN8A, SCN9A, SST, SYNPR, SYT1, SYT11, SYT12, SYT15, SYT2, SYT4, SYT5, SYT6, SYT7, SYT9, TAC1, TLR10, TLR2, TLR3, TLR4, TLR5, TLR8, TRPA1, TRPC1, TRPC3, TRPM2, TRPM3, TRPM4, TRPM7, TRPM8, TRPV1, TRPV2, VSNL1

Column: v1.xml-Table_3-Gene_symbol
Genes (52): AJAP1, ASTN2, ATP1A2, CACNA1A, CALCA, CARF, CFDP1, COL4A1, CSNK1D, EDNRA, ESR1, ESR2, FGF6, FHL5, FSHR, GJA1, GPR149, HCRTR2, HPSE2, IGSF9B, ITPK1, JAG1, KCNK18, KCNK5, LRP1, MEF2D, MMP16, MPPED2, MTDH, NOTCH3, NOTCH4, NRP1, PHACTR1, PLCE1, PRDM16, PRRT2, PTGS1, PTGS2, RNF213, SCN10A, SCN1A, SCN3A, SCN9A, SLC24A3, SUGCT, TGFBR2, TNF, TREX1, TRPM8, TSPAN2, YAP1, ZCCHC14
